Paper: PMC9912121
Source: Rummagene, which extracts columns of genes from supplementary tables. Genes are given as human symbols even where the study used another organism, and not in the table's order.

Column: v1.xml-Table_1-Gene_Name
Genes (21): COL15A1, COL4A1, CSH2, CYP19A1, ENPP1, F13A1, FBN1, FN1, FOLR2, IGF2BP3, LAMA2, LAMC3, PAEP, PAGE4, PCID2, PECAM1, PSG5, PSG9, RABGAP1, RAP1GDS1, SPARC

Column: v1.xml-Table_2-Gene_name
Genes (17): A1BG, ALB, CYP19A1, EIF4G1, GC, HSD11B2, HSD17B2, IQGAP2, ITIH2, KNG1, OGDH, SERPINA1, SLC25A11, SLC25A3, STT3B, TTR, U2AF2
